Paper: PMC3638713 (part 22 of 31)
Gene lists read by software from the paper's tables and supplementary files (Rummagene). Names were converted to human gene symbols, whatever the organism studied; row order is not kept.

Column: OTT-6-447-S4.xml.xls-t-test_p-value_threshold_0_05-Unnamed_56
Caption: Health. The fold changes of genes that were upregulated in cancer are also reported (**Supplementary Table 4**)  The fold change of genes that were upregulated in cancer
Genes (216): LPCAT1, PRKX, DPH2, G3BP1, TNIP2, AMBRA1, KLHDC4, ACAA1, AP2B1, BLTP2, CES2, LGALS8, VAV1, CSPP1, CLCN3, EIF4G3, GLG1, CAND2, SUZ12, CD2BP2, KLF6, TUBGCP4, GAS2, LPAR4, NPHP1, TAL1, EIF2AK1, CANT1, CSNK1A1, ZNF226, RABEP2, TNPO3, FAM186A, ZNF266, SPOP, FARS2, TMEM260, CXXC1, CLU, ITGB4, ARMC8, RIOX1, EIPR1, CCDC25, GPR161, MCM3AP, ABL1, MICAL2, CYB561, UAP1L1, SOD2, KLHL35, TRAPPC9, PEA15, CLK2, CDC16, NFRKB, PSAP, WBP4, FAM222B, LPP, MOB4, CMC2, C11orf24, NKTR, FAM193A, WWC3, TAGLN2, NAA35, ACADVL, ANGPT2, ZSCAN5A, DGCR2, SNTB2, FHIP2B, MFAP3, BMPR2, PILRB, HBS1L, APBA2, IKBKB, GREB1, PPP4R1, MAN1B1, ASPH, MTX2, INPP1, AFG3L2, CIRSR, CYB5R3, USP24, URGCP, PAK3, ATP6V1F, FASN, OGG1, VPS37C, AIMP1, COQ8A, ZNF562, PKP3, KLHL9, DMTF1, SFI1, ZNF764, RFX5, PIK3C2A, ABI1, SCN9A, YY1, ZNF212, PLAAT1, SULT4A1, RUFY1, PDLIM1, ARHGAP22, ATAD5, PRMT2IP, TRIM66, EIF6, MPPE1, SERPINI2, EDDM3A, EPHB4, SLC35E2B, SRM, NFATC2IP, NCOA2, PLIN3, NBN, OSGEPL1, GALNT11, C1orf50, EPAS1, ELK1, MAP3K11, FANCF, RBCK1, ANXA2, ZNF667, AK2, STX4, NUP210, TRIM27, DDX31, PPFIBP1, MBD5, BMP1, ATP6V1D, SRSF5, ANK1, TRPC1, CHD9, ZNF75D, GID4, OXSM, NOL3, QTGAL, SHC1, CA11, NPRL3, PRPSAP2, EDN3, HMGCL, ATG5, SMARCA4, RIPOR2, POLR3K, ZNF239, POGLUT1, SIDT2, OGFR, USP11, LSS, CYP51A1, PRMT8, ZSWIM8, MC5R, ARHGEF10, HLA-DRB4, BAG1, ABLIM1, KIF13B, DCT, GLA, ZNF224, CPSF6, MCAM, BTK, GNA11, ECM1, ARIH2, MYH10, PPP1R14D, IDH3A, ASB6, TESPA1, UBE2G2, MEIS2, EXO1, KYNU, S100A10, AIRE, RRAS2, MASP1, RPL17, SLC75A1, ALAS1, AP5Z1, SNX16, EIF5B, BICD1, TFE3, RUVBL2, INTS1, AKAP1

Column: OTT-6-447-S4.xml.xls-t-test_p-value_threshold_0_05-Unnamed_58
Caption: Health. The fold changes of genes that were upregulated in cancer are also reported (**Supplementary Table 4**)  The fold change of genes that were upregulated in cancer
Genes (359): RXRB, PCBP3, UBE2G2, PPID, ABCF2, SYNE2, ALS2CL, CTNND1, GIMAP6, METTL3, RAB31, RHOQ, ACOX3, LECT2, SPHK2, SPACA9, CHN2, TRIL, GRB2, TGM2, RUNX1, AP3S2, LAMC3, FAM131A, CEP135, EPHA1, PDE6D, SOBP, ACOX1, TACC1, WNT11, PRSS21, JAKMIP2, OSBPL1A, ATP2B4, WDR55, DDX19A, C8A, PDE4C, VEGFD, ESRRG, ACAP1, VCAN, AJAP1, TLE5, SLC35A3, RANBP9, GDF3, IRX5, MYO15B, C14orf93, NUMB, C10orf95, MRPL42, WDR5B, KDM4B, ARHGAP32, CPS1, MYOZ3, LIME1, BICC1, SERTAD3, ATP5F1C, MAP4, RTP4, PRKG1, MYNN, ATXN1, KCTD12, TACSTD2, MTHFR, CAMK2B, OSMR, DCUN1D4, LARS2, PLOD2, PIEZO2, RRP7A, VNN2, OLIG2, HERPUD1, PRPF19, MIPEP, SEMA6B, RAD23B, DDX3X, ABCB9, PWP1, ZNF562, SLC7A8, SMIM8, CXCL5, SF3A3, TGFB2, MYH13, TAOK2, ZNF814, MBD2, SLC35A1, SOX10, HNRNPC, ARHGEF15, RBMS3, KCNC3, GP2, SMG1, PAQR3, SOCS5, ETNK1, CFAP74, OAZ3, HLA-DRB3, SLC39A7, N4BP2L2, TOX, HPS1, SLC11A2, HLA-DRB4, AKT3, PTGDS, STAB1, GNL1, TGM3, PLGLB1, SCG2, LRRC37A3, OLFML2B, TEK, PTGER1, RBM38, TBCD, LIAS, PKNOX2, KIF24, EMSY, PRKD2, TCF3, SEPTIN6, BAG3, RBM5, GLS, GAGE5, PGCKA1, USP5, MLANA, IFFO1, ANGEL2, ABCB11, MARCKS, SLC25A12, SLC16A6, PARP6, NAPG, UGT8, PPM1F, RGS10, LEPR, STK4, UGCG, SPATA6, HLA-DOA, RFWD3, FAS, BCAM, DOP1A, ZSCAN12, SLC1A7, TRMU, SRSF2, CEACAM1, GAGE12I, NXT1, NRN1, EIF4E, FGF8, CD3D, NDUFB7, LILRB5, ABCD4, RABL2A, ETHE1, KAT8, RPS6KB2, PEBP1, SSUH2, TSEN2, EFCC1, GAGE7, DNPH1, PVALB, TCF25, NDRG4, BCL2L1, MRE11, PKN2, CCDC70, PDPK1, SGSM3, KAT7, DCAF15, CHKA, EFHC2, OR2S2, CNR2, TMEM231, TXNRD2, LIG4, GPR19, ARHGEF10, IGF2BP3, MAP3K7, IFT25, PCBP2, TMEM41B, FBXO9, GAGE12F, CTSS, GPRIN2, HNRNPCL1, WASHC3, EPRS1, FGF20, CDK13, PPIA, KCNJ12, SLC7A4, SCAF4, TLE3, LITAF, RAB38, PARD3, LPAR2, LCN1, ENTPD6, ELP6, SEMA6A, FKBP15, STEAP4, SRSF1, GK, EDAR, ERBB2, SPAG8, CLSTN3, LRRC49, MAT1A, H1-5, INVS, SDHB, FGFR1, CD93, SLC27A2, HARS2, DNM3, GAGE12G, RPAP2, ILRUN, COL6A1, BTK, TBL1X, NRXN1, UBA6, RRAS2, ICA1, MRPS7, RAMP1, TUBGCP3, MARK3, SUPT7L, GALT, CIB1, KDM6B, RORA, LONRF3, EPAS1, WBP4, ELOVL6, WNT1, PPFIBP1, NKIRAS2, ZC3H13, THADA, IL5RA, MRC1, RUSF1, SIGLEC7, EIF3F, LIMA1, FMO3, SVIL, DKK3, H2BC14, SLC38A7, TM4SF1, GMEB2, TMEM214, SLC35G2, CHI3L1, PLD1, BPNT1, LGALS8, IFITM1, GGTLC1, C1orf116, SFRP1, ZNF250, PEG10, HUS1, MAK, PLD2, IRAK3, FMO5, INPP4B, PIGO, CADM3, PLGLB2, RABL2B, UBE4B, EDDM3A, PAFAH2, TMEFF1, UBE2L3, SLC39A4, ABCA6, PACRG, TGOLN2, HIC2, CSPP1, ACTB, CDC14B, TYW2, SFI1, IL17A, OTUB1, PRDM8, HLA-DRB1, RET, TBCB, SPRR2B, SNRNP27, COX11, MAP7, NABP1, TTLL5, DDO, BRIX1, MSMO1, VAMP4, DDR2, SLC26A3, PDLIM1, ATP7B, DYNC2LI1, DBI, ECHDC1, POLR3G, ATG12, ADGRL4, NEURL1

Column: OTT-6-447-S4.xml.xls-t-test_p-value_threshold_0_05-Unnamed_60
Caption: Health. The fold changes of genes that were upregulated in cancer are also reported (**Supplementary Table 4**)  The fold change of genes that were upregulated in cancer
Genes (398): SPOP, EIF5B, SBNO1, LAT, RABL2B, GPX2, MT1X, EML3, MACF1, CAPRIN2, GALNT3, PEX5, RMND5B, ABCC4, WDR45B, SRGAP3, AMZ2, SLC10A1, PCSK7, ARHGEF7, SPTLC3, FOXO1, RABEP2, RBM5, MARCHF6, NENF, R3HDM4, SIRT5, CFH, POGLUT1, EPS8L1, RXYLT1, CDC5L, MID2, ZNF589, MECOM, HDAC3, PLPP3, MYO1C, ADAP2, VGLL4, ALDH8A1, TPM1, KRAS, MR1, CUL4B, TSC22D2, MIEF1, CD7, NPR3, PBX1, GLB1, RTN1, CSNK1D, MAP4K1, GOSR1, IKBKB, TBC1D8, EHD1, RAD1, AGAP6, NFATC1, TSC1, FHL5, LSR, RGS11, PARP6, MYO1F, MAGEC2, LHFPL2, SYCP1, SNRPB2, GAD1, DMAC2, SRP54, TAS2R16, RNF122, HMGCS1, EFNA1, DHRS1, GRHPR, TIPRL, DENND2A, SP100, CCL19, LRRC8B, MARCKS, MRPS22, SNRPN, PCBP4, CPT1B, SERF1A, RIC3, PPDPF, ATG2B, FZR1, HDGFL3, GCNT3, UBE2B, CD59, UTP25, TIGAR, PCIF1, PPP6R2, ADIPOR2, RNF114, PLPPR4, PLOD2, ARMCX5, PHF3, SNRNP27, TM9SF4, ROCK1, PTGS2, PDE4DIP, IFT81, NTAN1, ZBTB14, NUPR1, THBS2, PF4, UBAP2L, CPPED1, C1orf35, CPSF1, MMP20, CEP43, KLHDC3, KIF3B, MASP2, TAF1B, DDX17, GRIK4, DNM3, TYMS, AP1S2, ZFP36L2, PCDHGB5, PDCD10, DNAH3, ITPRID2, CELF1, VPS37B, SCFD1, SPNS1, DGCR2, DDB1, TBC1D22A, BIN1, DPPA4, BTG3, PTPRZ1, SLC25A11, PRKAA1, PIGZ, MARK1, ATP7B, SYT2, STAM, CRHR1, TMEM62, RASA1, RNF25, SERPINB9, CYP3A43, DDX18, KMT2A, DZIP3, PTPRB, SLC6A2, IFNGR2, RPL10, LAMA5, EPHB2, RALBP1, FBXO7, TXNDC15, ANGPT1, SPON1, MTERF4, TSPAN5, PRRC2B, QTGAL, SLC2A11, HIC2, BTN3A1, CLDN17, ZNF606, ZRSR2, LEPR, RABL2A, WDTC1, GTPBP2, MRPL46, SCN1B, SIAH1, CSE1L, AUH, OGT, SCAF11, GYPC, VEZF1, BAZ2B, NSD3, NEDD9, AADAC, UBR5, ATP2B2, PEX14, RNF43, HNRNPA1L2, LCP2, SLC16A1, MAP3K7CL, SETD5, LAPTM4B, AGFG1, ELP1, MYL4, PPP5C, GPSM3, SPECC1L, GLYR1, PNPLA4, TMEM231, BMP2K, HDHD5, ACRV1, ANAPC5, NKTR, USP4, ATG12, C2orf42, DCAF11, CKAP4, GLG1, SLC27A2, ST7L, IKBKE, PTPRO, QTMAN, SLC25A22, SRPK2, CASC3, HOXA5, TBCB, ZDHHC3, PRAMEF11, EPS15L1, LACTB2, PGAP2, PDCD2, TRIM37, RBBP9, LYRM9, SGF29, GUCY1B1, CSNK1E, POU2F1, CBR4, DOP1A, LETM1, HNRNPA1, CEP164, ITGB4, OSBPL3, PAPPA2, KCNAB1, POLI, C17orf75, PREP, FSCN1, B3GNT4, DIO3, GLRX3, PPP1CB, ANXA8, PHACTR2, COLGALT2, ZNF473, CYB561, GOLGA8A, GSE1, BECN1, CCDC88A, CNOT4, RUBCN, PPP1R17, SKAP2, PRORP, ALDH3A1, TCAF1, CHGB, FMO4, CROT, SCD, UBE2L3, ZMYM2, TICAM1, GDPD5, PABPN1, CPN2, AKAP13, CLN8, ZXDC, TBC1D2, HERC1, SPN, COLQ, CALML4, IFNA1, TUBB4B, SRCAP, ZNF223, LBH, PTPRF, ERG28, TRIM33, NUP160, TECR, RRAS2, MFSD11, TRAF3, IFNA13, IL4R, P2RX6, SRSF6, ATM, FBXO9, UBA7, SEC31A, RGS4, LUZP1, ARHGEF10, PAM16, NR5A2, PFKP, SRSF11, LAS1L, CFHR1, DDRGK1, KLHDC10, ENOSF1, CCDC40, OFD1, ARPP19, ANXA8L1, CRYBG2, TTLL4, NCOR2, SQSTM1, ZNF443, NOP56, ZNF134, JAG1, ZFYVE26, SETDB1, SH2B1, AGAP4, NLK, RALGPS2, PPM1A, LAMB2, SLC68A1, TCF7, ATP9A, PPP2R5A, ARHGAP22, LRP1, ADORA2A, ANKZF1, SSX3, KLF5, ZBTB20, COASY, ABCC1, KLHL1, SRPX2, HMHB1, SERF1B, PPP1R8, FOSL2, PAWR, HLA-DRB4, HINFP, ABCA7, DTNA, BMP1, LRP8, TCL1A, SNRNP70, SNURF, LRRC36, MUC5AC, IFITM1, PRKX, GNE, RIOK3

Column: OTT-6-447-S4.xml.xls-t-test_p-value_threshold_0_05-Unnamed_64
Caption: Health. The fold changes of genes that were upregulated in cancer are also reported (**Supplementary Table 4**)  The fold change of genes that were upregulated in cancer
Genes (751): TBX1, CELF1, PCK2, CEPT1, FUBP1, RUSC1, MRS2, NFKB2, SAP30, MRPL57, EVL, HSD17B7, TTC13, PGAP1, RPL21, SPRR2B, SI, CLK3, DECR1, STAMBP, PAGE1, DUT, PPP6R2, ARFIP1, AGAP2, SMAD2, CNIH3, NFU1, FIP1L1, SLCO4C1, ESRRG, CTC1, LRRC17, KAT2B, HDAC6, ABTB2, CDC14A, PEBP1, CNPY2, LAD1, BOLA1, MRNIP, HERC6, MAPKBP1, NPFFR1, STAT6, C7orf25, HOXC5, ZNF688, LARP4B, BTN3A3, ECHDC2, CHM, DIXDC1, PNRC1, TIMM8A, NAT8, RNASEH2A, NUP188, KLHL25, ADGRG1, PTPN4, DDX23, BRD3, HIVEP2, MACF1, TARDBP, NPTX2, PPME1, WSB1, LMF1, ESS2, ITPR3, VPS72, ACTR3, HS2ST1, MRPS16, PQBP1, HERC4, ORC5, EML3, BBIP1, GALT, CACNB2, CYB561, EPHA4, HACL2, ICA1, RWDD2B, MED12, JADE2, NECAB2, GYS2, ALDH18A1, KLC1, COPS6, NCOR1, PEX14, ASPHD1, WSCD1, KLRD1, RPL18A, B4GALNT1, DDX54, TBC1D9B, IFI16, HNRNPA2B1, WDR6, TBL3, SMAD5, PPIE, TWIST1, NBR1, MR1, OSBPL7, BMPR1A, FUBP3, DCXR, MCM4, SARM1, EFNA5, PCDH7, RNGTT, AARS1, NLGN4Y, CBFB, ABCC5, CD40LG, GPR173, KLF2, THADA, BCKDHA, TARP, SKAP1, EIF1, BICRAL, NPR3, WIPF1, F2R, UBTF, ANKH, RASGRP1, WDR18, SMAGP, TAP1, HMGN4, PUM1, TRAF5, SIK2, FGFR2, SERPINA6, RB1, ACTR8, CPOX, PRRX1, ABO, TMEM267, RPL37, UTP6, FANCG, DNAJA4, HADH, RMND5B, SLC39A14, RPS29, R3HCC1, SIGIRR, TSR3, SEMA4F, SKIC2, UBA7, ZBED8, GCDH, ALMS1, NFE2L3, HSF2BP, THYN1, KLF9, TNFRSF9, SKIC8, GPHRB, CDK4, TSPAN2, NFKB1, ALDH9A1, RABIF, MXD4, KIF3A, RUBCN, CD47, ATF7IP2, TMEM126B, RDH8, SENP3, TPRA1, RIPOR2, ABCF2, MPRIP, HSPBP1, DDX19A, PSMD9, DNMT1, SCRIB, CC2D1A, SPIN2B, EDC3, STAT5B, PIGC, ITGB7, XPOT, PDE4DIP, LIG3, IRF3, ASH2L, CD3G, HAUS5, HTRA2, OPRL1, PPP2R5D, PRKD1, HINFP, HDHD3, GEMIN7, SLC35A3, KLHL9, FBXL4, NELFB, SNRK, PREP, FDXR, KATNB1, HOXD1, KRT10, NR3C1, WNK1, C1QTNF3, GH2, KATNBL1, ISOC1, ENOX2, CHORDC1, CEACAM3, MAP4, CREBZF, PTCH1, AP4S1, NSL1, COL6A1, TLE6, SH2D2A, MUC4, PAX3, ATMIN, ENSA, COX15, SOS1, TRMU, GNAL, APOL1, KLK8, GALNT7, FAAP100, AATF, TBCE, GINS1, SS18L1, MCPH1, MRPS31, SEC22B, PAFAH2, ZNF22, MOGS, NMT1, CPNE6, NINL, TICAM1, FAM117A, GCFC2, GLT8D1, IGFBP3, NEK4, GSDMD, SPATA7, ZDHHC24, ODC1, DEF6, YPEL1, H1-10, FCF1, CYFIP2, TNFRSF13B, ZC3H7B, VRK3, UBXN1, YIF1A, ASXL2, CDH19, LMAN2, HNRNPA1L2, PTPN22, MRPL24, INTS11, HNRNPA0, HEXA, TBC1D17, ADH5, RAB28, STAT1, MYO6, PIK3C3, ADORA2A, RPL35A, EIPR1, AVPR1A, CCDC22, KCNA4, PPP2R5C, SLC12A1, CAPN15, FYN, HNRNPC, TSNAX, SCAP, SDR39U1, CFAP298, STXBP3, MAP7D3, STK39, PRKCI, SMARCAL1, CSTPP1, ADCY7, GDF11, GOT2, GMPPA, NCAPD3, RFC2, ZKSCAN7, TXNDC15, SLAMF8, PRIM2, FKBP9, SRPK1, SIPA1, CTRB2, ZNF692, RALBP1, ITFG2, UTP18, DYNC1H1, INTS5, TAPBPL, GTF2H5, COQ7, OTUD3, PPP3CC, SUMO2, TBCCD1, FSD1, ZNF44, TINF2, GPHRA, NELFA, CD226, SNX11, PPM1A, SCAI, BMPR2, HFE, PEX16, DHPS, WBP1L, CNNM3, ZMYM6, ABL2, LRCH4, KLHL20, SLC4A4, RNF5, TMX2, ATP2B4, PSMD4, WRAP53, ACP2, PHLDA3, PPP3CA, CPEB3, LAMC1, ICAM2, NKG7, CHMP5, COA4, HLA-F, FAM131B, NNT, MAPT, DGUOK, BECN1, LCK, VMA12, DGCR6L, SRM, OGDH, CYBC1, UCKL1, SPIN2A, ENTR1, KLHL36, IFITM3, CCNA2, CCZ1B, DCPH1, GATM, SNRPD3, SDHC, FASTK, RPL15, JAKMIP2, GLRA3, BUB3, METTL2A, UBAP2, LRRN2, ABCC10, GNAS, GTF2H4, FLAD1, CLCN3, CLPX, EID1, OXCT1, TEX15, PCDHGC3, SNRPN, SEC22A, PIN1, CENPM, RBKS, FNBP1, TJP3, RRBP1, ST8SIA1, HLA-G, CHD4, NIT1, CD207, CBX5, BNIP1, SRSF7, MLF1, DELE1, PAAF1, KIR2DL1, SPOP, HDHD5, NEK7, GRAMD1B, SLC35F5, ELOVL2, DDX39A, TRMT2A, CASP2, ERCC1, PDS5A, ATF6B, HMGB2, NDUFA5, ARFRP1, NAA40, DR1, DYNC1I2, GART, SHQ1, TMCO6, GPD2, CYLD, LIN37, ZNF226, NTAN1, HSPA1L, VEGFC, OGFOD2, LRRC1, PARP1, PLAC1, OSTM1, CBFA2T2, MAPK1IP1L, UCHL1, MTG1, RBM28, PIK3CG, PRIM1, CNNM4, GABRE, NFATC3, DPH2, CHAF1A, MAF, HDAC1, FLT3LG, VN1R1, EPHX3, METTL2B, COG5, RBM34, FKBP3, DVL1, SF3B3, RTCA, MPI, UGDH, YIPF2, MLEC, CETN3, ZAP70, YWHAB, KIF16B, PRORP, PBXIP1, APOBEC3F, H2AC4, ABHD14A, NR2F1, PCYT2, SCD5, PSMA4, NDUFA8, SMYD2, KRT75, UBE2D2, TWSG1, IL7R, EMG1, PRKCZ, PAOX, TAF4, WDR12, BTN3A1, GPATCH8, KITLG, RBM19, MRPL19, SAE1, ARHGAP1, TMEM63A, SERINC3, DOK1, SCD, THSD7A, ARHGEF9, PDE11A, DYRK4, ELP4, DHCR7, CYB5A, PHF20, RNF167, EXOSC8, RER1, COL13A1, APOBEC3G, ZHX2, AHI1, NUDCD3, NIBAN1, INPP4A, TRANK1, ACTL6A, LPCAT4, ARHGAP29, KLRC3, ARFGAP2, RPL10, NUDT18, BTN3A2, TRIM33, SPECC1L, POLD2, SAPCD1, PRR5, ADARB1, NEMP1, ST6GAL1, CHMP4A, AKR7A3, CLEC2D, ACOT8, EED, RPL36, NTHL1, SRP72, FAM114A2, APBA3, LRRC14, NENF, ERBB2, NGFR, ZNF573, SYNRG, PLSCR3, LMAN2L, HOMER1, CD59, APEH, POLR3B, FLG, TERF1, ING4, RBM14, OTUB1, ZGPAT, CST1, AP3D1, BCO1, RCC1L, RPE, TTF2, GAK, ANKRD10, SLF2, ALAD, SLC25A17, COA3, HNRNPDL, MSH5, DBT, RANBP17, C5orf15, GRSF1, RALGDS, GRHPR, CCL8, PRRC1, TIPRL, CCDC90B, MTERF3, PANK4, MCM2, FZD5, SPNS1, VIPAS39, HIF1AN, FBXW12, GRAMD2B, CADM1, APRT, TRAPPC6A, MRE11, ADAR, DESI2, RPS27L, PDGFRB, MCAT, TMEM14A, NECAP2, KARS1, MAGEB3, HNRNPA1, LRRC47, TRADD, HTN1, TCTN3, PSMA2, PARP12, ACOX3, SNURF, CLSPN, PHB1, ASMTL, FAM168A, TLL2, CHUK, SPANXB1, LIMD1, BMP2K, TMEM255A, LPL, FBXO22, INPP4B, CPAP, GALK2, XPO1, THOC5, TCF12, TRIM14, DCAF11, CHTOP, GTF3C1, ZIC3, SNX1, PPP2R2B, SMARCA1, CFAP70, TRAF1, CRIM1, GPR52, RNF115, UFSP2, AKAP13, KLHL22, MBD5, DNAJB14, BRD8, C11orf68, RBCK1, GAP43, APH1A, SELPLG, NFS1, OSBPL3, PDHB, INTS7, TNR, PPP3CB, SDHAF3, SMARCD2, DNAH3, MLH1, SEC23B, CBX1, SELENOW, ZNF696, BBS9, NOC3L, ME2, EPS15, ELOVL5, RIOK3, DENND2D, PPP2R5A, FTSJ1, MRPS12, WARS2, GIMAP4, HAX1, HACD1, UEVLD, GNL3L, RAC3, EIF3G, LAT, PNKP, ACTR6, UBE3B, FLI1, ARMH3, HMOX2, DCAF7, GMPR2, DFFB

Column: OTT-6-447-S4.xml.xls-t-test_p-value_threshold_0_05-Unnamed_70
Caption: Health. The fold changes of genes that were upregulated in cancer are also reported (**Supplementary Table 4**)  The fold change of genes that were upregulated in cancer
Genes (1096): MEN1, UCP2, KCNMB2, BCL6, RASSF6, CDK3, MAPT, TEKT5, ABCA6, ACO2, USF2, EVI2B, UCKL1, PITPNM1, NELFA, DNAJC16, HGS, CERS2, C2orf72, TKTL2, CCDC6, SLC35B2, ITSN2, LTF, OSBPL3, RIMS3, DENND2D, TCOF1, UBA1, NELFB, ADCY2, FMNL3, SPPL2B, CBX6, TMCO4, AACS, SEPTIN8, HAGH, PIGZ, PPEF1, CIAO3, BMP8B, RNF215, STK25, RGMB, BTBD2, AK1, C8A, CDC14B, HHLA2, RNF135, IRF2BPL, CNTN2, KSR1, CAMTA1, RING1, ACAD10, PARP6, TCAF1, SEC61A2, UGT2B15, SLC19A3, MTMR14, TYSND1, HYDIN, SLF1, ZNF862, SYNGR2, SPEN, CDH24, ELAPOR2, RNF185, CYTH3, NCOA3, AQP1, EPHA7, NOS1AP, MAN2B2, CCDC125, ASH2L, SLC24A1, MBD4, MSRB2, MAN2C1, DAXX, YPEL3, GTPBP1, ZCCHC3, SLC17A8, NUDT18, TYW1, TRPM2, HDAC1, MAP3K8, RRAS, CABCOCO1, ZNF335, WASHC2C, DIDO1, GPAT4, KLF13, PCBP1, CTBP2, MYO9B, ARSK, PGS1, BLK, RAB11FIP2, AXIN1, KRT36, ELF2, ZNF358, DUS1L, ITPKB, TAF8, PPP1CA, TRMT44, AUP1, FAM3C, RBM15, STAG3, IKBKG, REEP2, ZAR1, NSUN5, CLSTN1, ARSI, PRRG1, AKAP8L, ADCK2, C9, SNIP1, SCRIB, NCOA6, DYNC1H1, TOB2, G6PC3, SLC6A16, ACTG1, HOATZ, CEBPA, MED13, ATXN7L3B, RC3H1, AGO3, TP53, PLEKHA2, GRB2, CHMP4C, FBH1, ASL, EXPH5, CCDC24, SORCS2, TAF1, SMAP2, ZDHHC23, HSFX1, MDM2, SLC8A2, GLT1D1, MUC5AC, LBX2, DGKG, CDK2AP2, HCN4, PPARA, ANKLE1, MCTP2, TOX, MAGI2, LCP1, ZSCAN9, HRH1, IRS2, PRRC1, SLC25A43, CDH6, PTH2R, ING5, HLA-A, PLEKHJ1, STMN4, MPPED1, NAGLU, CCM2, CYB5R3, ZNF608, MINDY2, KCTD11, COX6A2, ASB2, CHST11, EIF1, ZNF653, PPME1, USP6NL, SORL1, CCAR2, ARHGAP24, TAS2R10, PTPN18, UCK1, ZNF23, HCFC1R1, PPDPFL, SPTAN1, DZANK1, GNB3, BMF, ESR2, PARD6A, SH3KBP1, STX6, SH3RF3, PLEKHM2, IFNA2, ZFYVE21, COQ6, RAPGEF1, TADA2A, EREG, DEFB119, TFE3, MED29, UBR4, ABCA5, CDON, SMAD5, SLC22A11, DHX33, ABCB6, CPT1B, ENDOU, MTA3, ZNF346, C21orf58, PNRC1, UBN1, CSNK2A2, RAD17, MED27, DMTF1, ANKRD35, ARHGAP25, RCOR2, XIAP, ABL1, ST14, HAS1, RPL36A, SEPHS2, ZNF43, PAMR1, USP4, PAAF1, MAEA, MBD5, THRB, CPTP, CCNI, ECI1, TRAPPC1, SERPINF1, CD82, SIRPA, CMKLR1, LYPD6B, WDR19, TRIM58, CFAP91, LRRC8A, DUX4, NDST2, KANK1, MYL9, TM6SF2, MXRA5, GCM2, OR11G2, CDC42EP5, ADAM22, SLITRK5, NUP214, ZNF611, KCTD20, BMS1, SHARPIN, GDPD2, MIEN1, IGFBP3, TTC33, MXRA8, EIF3F, SLC39A3, NHS, ASMTL, ROR2, IFITM5, VPS28, DCAF1, SLC2A8, TTN, CXCR4, MBD3, UGT2B17, GGTLC1, ITGB3, AAMP, RBM38, LRAT, OXA1L, MRE11, FAM168B, CA5A, CDHR1, POM121L12, TAF6L, CCL22, LDAF1, KLHL22, MPZL2, MMS19, SULT1A1, MIIP, TRDN, PAF1, BRD4, HEG1, ITGA2B, USP28, USP34, PHF20, C19orf18, CHCHD10, GPR78, H2BC12, GNRH2, RMND5B, CBFA2T2, SCN4A, PPP2R2B, NKD2, CRTC2, DHX30, SECISBP2, GMIP, EXOC4, LMO4, GNPTG, FRMPD4, TANC1, AP1G1, TP53I13, CDK14, MAPKAPK2, ING1, FBXO2, FLRT3, EVC2, RUBCNL, MTMR1, GGA2, SMARCC2, HM13, GABRA3, PRKRIP1, PSG9, CDK9, CIB4, PRR11, CORO1B, ATP6V0C, PTOV1, PPP3CA, PCDHGA2, CCDC97, RGL2, PCOLCE2, SNRNP200, FAM131B, RHBDD2, PCDHGA7, RACK1, DEPDC5, PMM1, ERLIN2, APH1B, FAM43A, SCRN1, MANEAL, FGFBP1, MAPK10, MSRA, PTK2, TMEM43, WWC3, RAF1, TKT, ZNF676, ALK, FNBP1, NSF, RNF25, BCL7A, AP3D1, MCOLN2, ELMO3, ADAMTSL5, JAK1, PLEKHB1, MEPCE, GTF2I, DGAT1, SEMA3E, SLC35A2, SMG1, RHBDF2, ZER1, TNFSF4, FLII, GJB3, EP300, SHCBP1L, C20orf96, PTK2B, FBXL6, APPL2, VPS35, TPR, GEN1, SLX1A, ACTR1B, FFAR1, FOXO1, SNX8, CFAP43, MAEL, NEK6, SF3B4, PACS2, MGAT5, PHF2, PRSS37, GPT2, CCNT1, FAM50A, SLC30A4, ZNF513, CDC40, SMARCB1, IFT122, RAB40C, PHAF1, PECR, PHETA2, SGSH, SAMD13, GLS, ZNF107, HAPLN1, RRAD, ANKRD9, BCL11A, MAPRE3, RABGAP1, TMEM120A, COMMD7, TRAK1, RASL11A, GLB1, AATF, MARCKSL1, FGD3, GIPC2, TNPO2, ZNF286A, CAPSL, EEF2, SPTSSA, FIBP, LIMCH1, MFHAS1, C8orf48, BICD1, FRY, S100Z, RAB36, FHIP2A, ZFAND3, RBM15B, MBD1, CARD11, ZBTB16, PIAS3, AP1M1, TMUB2, GATAD2B, OR10H2, OPCML, KCNC3, GCAT, LRP10, HS3ST1, ABHD14B, PNPLA6, ZNF280D, MIEF2, C1orf35, ANKRD37, MSX1, ZNF768, KRT27, ADNP, PDE1C, MAP4K3, LCOR, OTUD5, GFPT2, NUMA1, ABTB1, SS18L1, MAP10, EIF4G3, SLC35A1, HEY2, TTC14, PNPLA4, SINHCAF, UBE2A, TAF5L, CDKN2A, EVC, RAB11FIP1, LRRC61, ZHX2, CFAP263, NR2E3, JAKMIP2, QRSL1, GNA12, SH3TC1, IVD, NDUFA13, PRTG, CSTPP1, B3GAT1, C3, FICD, CLPTM1, DAG1, MEF2A, FUT6, MMP23B, ACTB, BBC3, PRKCB, TAPBP, SLC1A3, SLC1A7, PCDHB10, NDST1, SPG7, TUG1, ZNF493, SLC12A3, ARHGAP44, LPCAT1, ZDHHC6, USP51, CCR9, FOXP2, DEPDC4, HTT, PLAU, DIPK2B, TOM1, PDPK1, INMT, ATPAF1, SYNE1, RNF40, PDHX, RPGRIP1, EHMT2, ATP2B1, VPS13D, MRPL49, ANKFN1, SGMS2, MRPS26, ATP6V1B1, PHKG2, PAPOLG, CXCL17, TTLL12, AK7, TMSB4X, C2CD3, TBCC, SHKBP1, EFR3A, BTG1, NPC2, TAB1, SLC15A2, ANKRD12, BMP2K, ATF7IP, F8A1, SPEM2, HMGCLL1, KCNMA1, CSTB, POLN, MAP4K1, TAF10, PIP4P1, AMPH, TMEM107, PIAS4, LCAT, PUM1, BCOR, CCL26, CAPN5, NDUFA5, F3, STX7, NMRK2, MIB2, ARFGAP1, TTC5, ZCCHC7, DFFB, MKNK1, SLC39A10, HDGFL2, MYL3, ATP10B, PON3, XAB2, MYBL1, RELA, TP53I11, ARHGAP21, NKRF, LMNA, CHD9, CSRNP2, LCE1C, ALPG, CCND3, PTPN7, NISCH, PPTC7, IFNE, H1-10, ZNF581, GRINA, RAB3GAP2, CAMK2D, FAM149A, GAK, IRS4, CFAP251, CDH4, DNM2, RAPGEF5, GGTLC2, FHAD1, TPGS2, VMA22, SAMD4B, NBEAL1, HECTD3, CDK13, NCOA2, ZFP36, MMACHC, LIMS1, CTC1, GREM2, RBM4, UNC45A, GOLGA8F, DENND1B, IFNGR2, PRPF8, NCOA1, BBX, SLC25A6, ZNF177, SOBP, MT3, DENND5B, BAZ2A, TFIP11, PXK, CPSF1, CDH16, UNC119B, HELZ, SLC15A3, ZNF396, FAM3A, CCDC71, ARHGAP33, ALDH6A1, TJAP1, PISD, JDP2, KLHL24, ENTPD4, CBX7, ABHD8, MPV17L2, SYBU, DVL3, TRAPPC2, MAP4, CYB561A3, ATG7, ALDH5A1, NUP210L, LIN7A, SNTA1, POFUT3, ZNF69, DICER1, KCNMB3, ORAI1, GDI1, SMAD9, ATP6V1G3, IL4, SSBP1, FOXP4, ARL8A, BRK1, NPBWR2, ZBTB40, POMT2, DMRT3, TMEM216, LHFPL2, SPMIP4, ZDHHC14, ANKRD18A, HOXA3, PPP2R5B, ENDOD1, SLC52A3, ZNF574, NFATC1, GEMIN5, ZBTB38, VNN1, HCN2, KCNN3, FADS3, PRAMEF2, EPN3, DLEU7, RASSF1, RASL10A, SRP19, DMP1, GFRA3, GLIPR1, SLC25A27, RNF112, TADA1, EP400, ARHGAP35, SPI1, ACTN4, TSC2, EML2, ZNF580, MAFB, PHLDA3, PLXNA2, LRRK1, TOX2, FOXO3, SCAMP2, COL1A2, PRNP, TCTN1, HEPACAM, SPRING1, EZR, ZNF274, TPCN1, ABCB9, PRKAB1, ZNF225, HES7, VXN, HOXA1, PLEKHF2, TNFSF9, TPST2, ARF1, EOGT, PI4KA, RALGDS, ADIPOR1, SMCO2, TFR2, ALX1, CACNB3, P2RY8, RAI2, ZC3H18, ZNF281, TMEM33, SLC15A4, MED24, KRT10, TBC1D20, CDV3, CLTB, KCNN4, ZDHHC18, CNR1, PTPRD, TNFSF13, FAM120A, POTED, PLAGL1, BIN3, GCHFR, HTR3A, GDF1, CDK5RAP3, CHST15, CCDC92, BCL7B, PTAFR, ZSWIM3, TMEM200B, ATP11A, NT5C3B, TMEM185B, CYP1A2, TNK2, RAB28, HERC2, TMEM230, CXADR, TJP2, MXD4, DYNC2I2, NECAB1, HTR5A, DDHD1, NUMB, ABHD17A, ECHS1, IFFO1, MPST, IDI2, ADGRV1, INAFM1, MARK3, BTBD6, GPR153, OTOA, SMPD2, SGSM2, ATOSA, BNIPL, PDXDC1, ZNF430, WBP1, ARB2A, DEPP1, MME, PLEKHM1, ZNHIT2, DYNLRB1, RPS19, CAPN1, ZNF76, MPV17, PHYHD1, FAAP100, GNAL, ATG16L1, GTF3C1, ANO6, KCNK12, TSHZ2, WWP2, TRPT1, BTNL9, IRF3, IFT70A, RRAGB, PRCP, SENP3, SLC25A3, H6PD, WNT4, APOE, NDUFAF3, LINGO2, TRIB2, ZNF251, RPL26L1, LIMK1, MRC2, C6orf136, INTS8, DNASE1L1, HOXA5, SCYL1, TSN, CSNK1D, MUS81, ZNF708, TAPT1, NEK3, LRRC46, RNASE8, DCT, TMEM102, AP2M1, BTG2, ARID5B, DDX5, TRAPPC2L, FGD6, NPRL3, ZC3H12D, SMG9, TMEM185A, STUB1, WDR13, IER5L, HIVEP1, SLC2A13, PCDHGB4, MOGS, MPP2, ELAC2, DRC10, HEXIM1, EOLA2, HDAC7, NLK, NFKBIB, IRAK1BP1, SEMA3G, HLA-E, CIAO2B, TSNAXIP1, THAP4, ZNF671, OXSR1, BRD3, GPR143, APEX2, MAP2K2, KLC1, HRK, FXYD6, PHKA2, TRAPPC12, LZTR1, DHX38, NEK1, NFIX, AFF2, ZXDC, CD81, RND2, LRFN3, TOP3B, RAB14, MAP1LC3B, DELE1, MORN3, AVP, ZNF687, SEL1L3, TCF4, ILF3, BOD1L1, MRAP, WBP2, DCTN2, NPR3, NRBP2, RFX7, MAP1LC3A, RPL31, MRPL38, FAM219B, INPP5E, PDPR, IQSEC1, ZNF669, RAI1, SLC39A14, CUX1, EML4, CCDC197, MED1, H2AZ2, GSG1, AKAP13, C16orf86, CFAP299, PSMD14, SGPL1, SOCS1, ZBTB33, SWAP70, HNRNPA0, TCF25, CKB, ATP1A4, TMC7, PIGR, GRAMD1C, NEB, KLHL14, MDM4, GGT1, USP11, DHRSX, AUH, IDS, NRG1, ACBD5, SYNE2, SUPT6H, GPS2, HROB, KHSRP, TMC6, KCTD17, G6PD, VGLL4, LRRC4C, MICAL3, PLXNB2, VEGFB, CIMAP1D, BRSK1, CRYAB, PFKFB2, STK39, DEAF1, AMZ2, CMIP, SNX29, TBC1D22A, SLC22A12, DNAJC10, MFAP4, ANKRD13A, HLA-G, PACSIN2, MGAT1, SURF1, CREBRF, PYCR2, EFCAB6, SAV1, CASKIN1, DVL2, ACADVL, SLC52A2, WDR45B, CAPN12, ATP13A1, PROM1, SLC2A11, GJA3, ARC, PPP2R1A, DUSP2, CMTR1, NARF, OGFR, ALDH2, ATCAY, ATG2A, ANAPC11, CYP2E1, PPP2R5A, CBX4
